Gene lists read by software from the paper's tables and supplementary files (Rummagene). Names were converted to human gene symbols, whatever the organism studied; row order is not kept.

Genes (274): EMX2, RORA, INSM1, BCL6, REL, HOXB7, HOXC9, HOXB3, TFAP2B, ZNF528, NFKB2, RELB, FOS, SREBF2, SMAD5, PITX3, IRF1, ZSCAN29, HIC2, ATF2, JUNB, XBP1, TP73, FOXG1, ZSCAN4, HOXD10, ZKSCAN5, DUXA, LHX1, NHLH1, GATA6, NR4A1, POU2F3, LHX6, SOX12, ELF1, FOXE1, BACH2, FOXA2, BARHL2, NR1I2, MZF1, EVX1, BATF3, ATF7, RREB1, EHF, HOXA6, SPIB, HOXA4, SOX10, DLX5, CREM, GATA5, GLI2, TCF7L1, GLI3, POU3F2, GFI1, NR1D2, NFAT5, ZNF24, PPARG, TP53, TGIF2LY, NKX2-3, E2F3, RORC, FERD3L, IRF3, HOXA2, TP63, YY2, BCL6B, ZNF384, ZIC4, MYOG, PRRX2, NFATC2, ZNF140, TLX2, IRF4, ZNF282, ZBTB32, POU3F3, ZFP42, HOXD8, FOXP1, EBF3, GATA4, DMRTC2, RBPJ, TGIF2LX, PRDM1, POU6F2, PAX1, BARX2, VDR, SOX18, NOTO, NFATC1, GLIS1, RORB, PRDM4, GLIS2, ZNF410, ELF3, ZNF684, NKX2-8, BACH1, FOXP2, EOMES, POU1F1, EBF1, VSX2, TCF4, PKNOX2, CTCF, FOXD2, HOXB2, TFAP2C, STAT1, ZNF274, OTX1, CREB3L1, POU2F1, PLAGL2, MEIS3, HOXD4, CREB1, GSX2, MAFK, ZNF341, NFATC3, PROX1, FOSL1, PKNOX1, HOXB6, NR3C1, SCRT2, BARHL1, PITX1, JDP2, RELA, HOXD3, CENPB, NFKB1, MXI1, IKZF1, NFATC4, SPIC, IRF7, RARA, EN1, EMX1, E2F7, VAX2, NKX6-3, NR6A1, ZNF16, MEIS1, GATA2, GSC2, PBX1, GLIS3, MAF, ZNF75D, ETV1, BATF, ZBTB6, TBX21, E2F2, MEOX1, IRF2, FOXF2, ETV4, TCF7, SRY, E2F1, DLX6, NKX2-5, PLAG1, HINFP, JUND, GCM1, NFE2, PBX3, ISL2, POU4F1, SRF, POU2F2, EVX2, HOXC4, TBX1, NFE2L1, LIN54, NRF1, HSF1, MAFG, SOX14, DUX4, SOX4, HNF1B, MAFF, ATF3, GSC, MTF1, HOXA7, NHLH2, FOXB1, TBP, PROP1, JUN, ASCL1, POU3F1, HOXB8, PITX2, THAP1, HOXC10, ZNF263, SOX15, SMAD3, GATA1, HOXB4, HOXA5, GATA3, TBX20, POU5F1, ZIC1, OSR2, HOXB9, IRF8, TGIF2, REST, ESR1, POU5F1B, ZKSCAN1, TGIF1, HOXA1, MEIS2, HOXB5, HLTF, ZNF382, OSR1, PDX1, HOXC8, POU4F2, SOX9, ZNF317, OTX2, STAT3, ESR2, TFAP2E, RHOXF1, PAX9, HESX1, PAX6, ZIC5, DMRTA2, NKX2-2, MYB, HOXC12, GABPA, MAFA, FOSL2, NRL, ZBTB7C, ZNF652, SPI1, NR1D1, TBXT, ONECUT1, SREBF1, NR3C2
Column: pone.0275226.s010.xlsx-S3_Table-name
Caption: S4 Fig and **S3 Table**  The results of our analysis of loci of open chromatin in infected cells using the vertebrate core motif database JASPAR2020, the data used for S4 Fig.(XLSX)  Click here for additional data file

Paper: PMC9524707
